Paper: PMC10553801
Gene lists read by software from the paper's tables and supplementary files (Rummagene). Names were converted to human gene symbols, whatever the organism studied; row order is not kept.

Column: pgen.1010950.s058.xlsx-Full1-Unnamed_1
Caption: Green (Applied Biosystems) in the QuantStudio 12K system (Applied Biosystems). Primers are listed in **S20 Table**  List of primers used for RT-PCR analyses.(XLSX)  Click here for additional data file
Genes (12): GAPDH SLC39A1 SLC39A10 SLC39A11 SLC39A12 SLC39A13 SLC39A14 SLC39A5 SLC39A6 SLC39A7 SLC39A8 SLC39A9

Column: pgen.1010950.s054.xlsx-Full1-Unnamed_2
Caption: genome-wide p-values for positive selection with Relate (S4 Table). After their corresponding functional annotation (S13–**S16**)  eQTLs with Relate p-value < 0.05 at the SLC30A9 region in the YRI population.(XLSX)  Click here for additional data file
Genes (5): BEND4 DCAF4L1 LIMCH1 SLC30A9 TMEM33
